Gene lists read by software from the paper's tables and supplementary files (Rummagene). Names were converted to human gene symbols, whatever the organism studied; row order is not kept.

Genes (14): CD38 ACVRL1 CD4 NCAM1 CD5 FUT4 CD2 TNFRSF8 CD8A CD68 CD7 MME PDLIM7 TP53
Column: 13027_2016_Article_94.nxml--Unnamed_0
Caption: procedure with monoclonal antibodies against the following cellular differentiation (CD) antigens: CD20, CD79e, CD2, CD**3**  Results of immunohistochemistryH + ECD20CD79aCD3 (T-cell)CD2CD7CD68CD30LMP1EBERCD 57K-1Granzym BCD10CD8CD4BCL-2CD56CD5CD38CD15P53ALK-1Ki-67

Paper: PMC4992999
